Source: Rummagene, which extracts columns of genes from supplementary tables. Genes are given as human symbols even where the study used another organism, and not in the table's order.

Genes (14): MTOR FGF19 CREBBP ERBB3 FGF4 MYB FBXW7 AXIN2 STK11 PIK3CA ERBB2 NF1 FGF3 CCND1
Column: ol-19-04-3101.nxml--Gene
Caption: mutations in CCND1, FBXW7, FGF3/4/19, PIK3C1, NF1 and STK11 were specific to male patients (**Table II**)  Specific mutated genes in male and female patients with cholangiocarcinomaERBB2AXIN2CREBBPERBB3MTORMYBCCND1FBXW7FGF19FGF3FGF4PIK3CANF1STK11

Paper: PMC7074170
